Paper: PMC5725996
Gene lists read by software from the paper's tables and supplementary files (Rummagene). Names were converted to human gene symbols, whatever the organism studied; row order is not kept.

Column: Table_4.XLSX-Table_Sx-Unnamed_6
Caption: 194 energy metabolism genes interrogated in this study (Supplementary Figure S5 and Supplementary Table **S4**)  Click here for additional data file
Genes (6): AKR1B1 FH GPI ATP6V0E1 ATP5ME PC

Column: Table_3.XLSX-Sheet1-Table_S3_Cetacean-specific_sites_detected_in_44_genes
Caption: (ATP6V0A4, ENO2, and PC) were inferred to have evolved under positive selection (Supplementary Table **S3**)  Click here for additional data file
Genes (42): COX15 PCK1 ENO2 IDH3G NDUFB3 ALDH7A1 PPA1 IDH3A FBP1 PFKM ATP4B GPI NDUFA8 ATP6AP1 NDUFC2 HKDC1 ATP4A PGAM2 ENO3 HK3 SDHA GAPDHS ATP5MC1 ALDOC PFKL PC COX4I2 ATP12A ATP5PD NDUFS1 FH LDHD ME3 HK2 DLD LDHA ACO2 ME1 IDH1 ADH5 SUCLG2 GRHPR

Column: Table_2.XLSX-hypoxia_tolerance_mammals-Unnamed_1
Caption: Tibetan antelope, and a subterranean species (naked mole rat) (Figure 2 and Supplementary Table **S2**)  Click here for additional data file
Genes (26): MT-ATP8 COX4I2 PC ATP6V0A4 OGDH ATP5PB NDUFA9 MT-ND5 ALDOA PKLR COX10 ACACB NDUFV3 ATP5PD PGM1 PFKP NDUFA10 ACACA LHPP ENO2 ADH5 G6PC2 CS ENO1 HK2 ACO2

Column: fgene-08-00205.nxml--Gene_name
Caption: Table **2**  Thirty-eight parallel amino acid substitutions in 29 genes in hypoxia-tolerant speciesCOX15ALDH3A1ACO2COX5ACYC1IDH3BNDUFS2PGAM2PGK1ME1NDUFAB1NDUFC2ACAT2HK3NDUFA10ATP4BFHHKDC1LDHDNDUFV3HAGHSDHBACO1ATP4AATP6V1HCOX4I2COX7BNDUFA9PFKL
Genes (29): HAGH HK3 ATP6V1H ALDH3A1 IDH3B ATP4A COX7B COX5A ME1 NDUFS2 FH ACO2 PFKL PGAM2 ATP4B COX15 LDHD NDUFAB1 PGK1 NDUFC2 SDHB NDUFA10 ACAT2 NDUFA9 NDUFV3 ACO1 COX4I2 HKDC1 CYC1
